Paper: PMC9189330
Gene lists read by software from the paper's tables and supplementary files (Rummagene). Names were converted to human gene symbols, whatever the organism studied; row order is not kept.

Column: JCMM-26-3557-s001.docx-0-Table_S1_Genes_and_their_effects_on_atrial_fibrillation_based_on_univariate_logistic_proportional_regression_analysis; JCMM-26-3557.nxml--Gene
Caption: The GSE41177 dataset contained 9843 up‐regulated genes and 10 down‐regulated genes (Figure **S1**)  Appendix S1  Click here for additional data file
Genes (10): C1QC, IGFBP3, VCAN, CXCR4, SNAI2, CSNK2A1, S100A4, CHGB, TYROBP, APOE
